Paper: PMC11319164
Gene lists read by software from the paper's tables and supplementary files (Rummagene). Names were converted to human gene symbols, whatever the organism studied; row order is not kept.

Column: fimmu-15-1426204.nxml-Table_1-Autophagy_factor_s_1
Genes (5): ATG16L1, ATG5, ATG7, RUBCN, WIPI2
